Gene lists read by software from the paper's tables and supplementary files (Rummagene). Names were converted to human gene symbols, whatever the organism studied; row order is not kept.

Genes (6): KLF2, PRC1, CCT3, DIAPH3, CDC25A, GAPDH
Column: 41598_2024_76724_MOESM2_ESM.docx-0-Name

Genes (20): RSAD2, UNC5B, TLR10, IFI44L, IL32, PELI2, COLGALT2, OASL, RPS6KA2, TAFA3, UNC13A, CCL5, FSTL5, CST1, CYP2W1, TOX2, FAM209A, CSF2, LY96, DNALI1
Column: 41598_2024_76724_MOESM2_ESM.docx-1-Name

Paper: PMC11525567
